Paper: PMC5716665
Gene lists read by software from the paper's tables and supplementary files (Rummagene). Names were converted to human gene symbols, whatever the organism studied; row order is not kept.

Column: elife-29329-supp7.xlsx-REF_TGCTAAACAAAAATA_E_0_4-Gene_Match
Caption: sequence matching the immediate rs9920291 locus disrupts in vitro binding by HOXD13 (Figure 6a, **Supplementary file 7**)  Motif analysis of rs9920291 in the CHSY1 locus using UniProbe.See Materials and methods for details
Genes (5): FOXC1, FOXN2, FOXR1, GFI1, ZNF655

Column: elife-29329-supp7.xlsx-ALT_TGCTAAATAAAAATA_E_0_4-Gene_Match
Genes (10): BCL6, FOXC1, FOXN2, HOXD13, MSX2, NKX2-5, POU3F4, POU4F3, TBP, ZNF655

Column: elife-29329-supp7.xlsx-REF_red_vs_ALT_blue_E_0_4-Gene_Match
Genes (12): BCL6, FOXC1, FOXN2, FOXR1, GFI1, HOXD13, MSX2, NKX2-5, POU3F4, POU4F3, TBP, ZNF655

Column: elife-29329-supp7.xlsx-REF_at_E_0_2-Gene_Match; elife-29329-supp7.xlsx-REF_0_2_to_ALT_0_4-Gene_Match
Genes (39): ARX, BCL6, CRX, EGR2, ESX1, FOXC1, FOXN2, FOXN4, FOXR1, GFI1, GFI1B, HESX1, HOXB7, HOXC4, HOXD13, ISX, KLF1, MSX2, NKX2-5, NR1H4, NR2E3, OVOL2, PAX6, PAX7, PBX4, PHOX2B, PITX2, POU3F4, POU4F3, POU6F2, SIX6, SNAI2, TBP, VAX2, VSX1, VSX2, WT1, ZNF200, ZNF655

Column: elife-29329-supp6.xlsx-Supplemental_Table_6-Expressed_genes_-_100_kb
Caption: that overlapped with an ATAC-seq peak; these 928 variants were distributed across 317 loci (**Supplementary file 6**)  Height variants overlapping ATAC-seq peaks.Columns: Lead rsID and Lead SNP (chr:position:reference:alternate) represent information for each index SNP from Wood et al., 2014. Similarly, LD rsID and LD SNP represent information for each proxy SNP (r2 >0.5 to lead SNP). r2 shows the LD correlation between the lead SNP and proxy SNP. GWAS p value shows the p value from Wood et al., 2014 for the lead SNP. PICS Score represents the credible set probability. PICS Credible Set shows whether that SNP is present in the 95% credible set (1 for present, 0 for absent). ATAC-seq distal, proximal, and union show whether the proxy SNP overlaps a respective ATAC-seq peak lifted over to human. For proxy SNPs that do overlap, the position of the ATAC-seq peaks is shown; otherwise, ‘NA’ represents lack of overlap. Expressed genes represents whether there is a differentially expressed growth plate gene (±100 kb) from the locus based on data from Lui et al., 2012. All positions are based on the human hg19 reference genome
Genes (62): ADAP2, BMP2, BNC2, BOC, CA9, CAMK2D, CDC42EP3, CDCA8, CENPW, CHSY1, COL10A1, CRISPLD2, CTSZ, DAAM1, DDX42, EFEMP1, ERI2, EXTL1, FBP2, FLNB, FRS2, GFPT2, GLI2, GLS, GNG13, GRB10, IBSP, IGF2BP2, IGF2BP3, ITSN2, JAM2, MCM7, MEF2C, MXD3, MXD4, NOP58, NQO1, OMD, PA2G4, PCOLCE2, PHTF2, PKDCC, PPIF, PRKG2, RBL1, RFLNA, RLBP1, RORA, RUNX2, SKP2, SLC44A2, SNRNP48, SUN2, TBX15, TENT5A, TMEM107, TOP2A, TWIST1, VIT, WNK4, WNT4, ZNF462
